Paper: PMC9434131
Source: Rummagene, which extracts columns of genes from supplementary tables. Genes are given as human symbols even where the study used another organism, and not in the table's order.

Column: mmc1.docx-1-Yeo_atlas_7_networks_1; mmc1.docx-2-Yeo_atlas_7_networks_1
Caption: Supplementary data 1
Genes (5): ERMAP PDLIM5 SLC40A1 SYNM TNIP1
